Paper: PMC3409033
Source: Rummagene, which extracts columns of genes from supplementary tables. Genes are given as human symbols even where the study used another organism, and not in the table's order.

Column: 1471-2164-13-145.nxml--Unnamed_0; 1471-2164-13-145.pdf-6-Unnamed_0
Caption: an alternative start codon in certain instances ( Additional file 1: Table S1, Table **2**)  Start and stop codons used in mitochondrial protein-coding genesND2ND4COX1ND6CYTBCOX3NDL4ND1ATP6COX2ND3ND5
Genes (11): MT-ND2, MT-CYB, MT-CO3, MT-ND1, MT-ND3, MT-CO1, MT-ND5, MT-ATP6, MT-ND4, MT-CO2, MT-ND6
